Source: Rummagene, which extracts columns of genes from supplementary tables. Genes are given as human symbols even where the study used another organism, and not in the table's order.

Genes (308): A2ML1 ABHD17C ACHE ADAM12 ADAM23 ADAMTSL2 ADAP1 ADM ADTRP AGR2 AGR3 AGT AHCYL2 AIM2 AK5 AKR1B10 ALDH3A1 ALPK2 AMN ANKRD1 ANKS4B ANXA10 ANXA13 ANXA8 ANXA8L1 AOC1 APCS APOBEC1 APOD AREG ARL4D ATP10B ATP1B1 ATP7B BAIAP2L2 BCAS1 BNIP5 BTNL8 C1QTNF3 C3 C4A C4B C4BPB C5orf46 C9orf152 CA9 CALB2 CAPN8 CAPN9 CAV1 CCL13 CCL19 CCL20 CD109 CD1C CD27 CDA CDCA7 CDH17 CDHR5 CEACAM5 CES2 CHIT1 CHST6 CLCA1 CLDN11 CLDN15 CLDN18 CLMP CLRN3 COL11A1 COL12A1 COL14A1 COL17A1 COL5A3 COL6A1 COL7A1 COLEC12 CPS1 CRABP2 CRP CST6 CTSE CTSV CXCL13 CXCL3 CXCL5 CYP24A1 CYP2C18 CYP2S1 CYP3A5 CYP4F12 CYSTM1 DCBLD2 DES DGAT2 DMBT1 DSC3 DSG3 EGFL6 EGR2 ELF3 ELL3 ENTPD2 ENTPD5 EPHA3 EPS8L3 EPYC EREG ERMN ERN2 ETV4 F2RL2 F5 FABP6 FAM177B FAM25C FAM3D FCGBP FCMR FER1L6 FGA FGFBP1 FGG FHOD3 FRZB FSCN1 FST GABRP GALNT4 GALNT6 GCNT3 GJA1 GJB2 GPBAR1 GPR35 GPR87 GPX2 GREM1 GZMK HAS2 HGF HMGA2 HOXA10 HOXA13 HP HSD11B1 HTR2B IDO1 IGF1 IGF2 IGFL2 IGLL5 IGSF9 IGSF9B IHH IL1R2 IL20RB INAVA INMT IYD JCHAIN KCND2 KCNE3 KLF4 KLHL23 KLK6 KRT13 KRT14 KRT15 KRT16 KRT17 KRT23 KRT5 KRT6A KRT6B KRT81 LGALS4 LGR5 LOXL2 LRRC15 LRRC31 LRRC66 LY6D LYPD3 LYZ MARCO MFAP4 MISP MLPH MME MMP1 MMP11 MMP13 MMP14 MTMR11 MUC13 MUC16 MUC17 MUC2 MUC3A MUC5AC MYB MYO1A MYO7B MZB1 NEB NPC1L1 NPTX1 NR1I2 ODAM PADI1 PAQR8 PDGFRL PHGR1 PKP1 PLA2G10 PLA2G2A PLA2G4A PLAU PLCB4 PLD4 PLEKHA6 PLPP4 PMAIP1 POF1B POSTN PRAP1 PRODH PROM1 PRR15 PRRX1 PTGES PTHLH PTPRH RGS5 RHBDL2 S100A2 S100A8 S100A9 SACK1A SACK1E SCEL SEMA3A SEMA3D SERPINB2 SERPINB3 SERPINB4 SFRP4 SHH SHISA2 SIGLEC12 SIGLEC8 SIM2 SLC17A9 SLC26A9 SLC44A4 SLC45A3 SLC9A2 SLC9A3 SMIM24 SNCG SOSTDC1 SPINK4 SPINK5 SPIRE2 SPRR1B ST6GALNAC1 STAC SULT1B1 SULT1C2 SULT2B1 SYT8 TFF1 TFF2 TFF3 TGFBI THBS4 TM4SF20 TM4SF5 TMEFF1 TMEM119 TMEM171 TMEM45B TMEM63A TNC TNFAIP6 TNNC1 TNNI2 TP63 TRABD2A TREM1 TRIM15 TRIM29 TRIM31 TSPAN8 TWIST1 UGT1A8 USH1C VCAM1 VNN1 VSIG1 VSIG2 VSNL1 WNT10A WNT7B ZBTB7C ZG16B
Column: sj-xlsx-5-tam-10.1177_17588359211038478.xlsx-STable3-Supplementary_Table_3_Differentially_expressed_genes_in_tumor-specific_HC-based_PDAC_groups
Caption: sj-xlsx-5-tam-10.1177_17588359211038478 – Supplemental material for Comprehensive molecular profiling to predict clinical outcomes in pancreatic cancer  Click here for additional data file

Paper: PMC8404641
